Source: Rummagene, which extracts columns of genes from supplementary tables. Genes are given as human symbols even where the study used another organism, and not in the table's order.

Genes (6): AHR FOXRED1 GRPR IL13 IL17A IL4
Column: pone.0034480.pdf-2-Protein_Name

Genes (5): FLG GRP IL13 STAT6 TSLP
Column: pone.0034480.pdf-2-Protein

Paper: PMC3321019
